Paper: PMC8121977 (part 1 of 2)
Gene lists read by software from the paper's tables and supplementary files (Rummagene). Names were converted to human gene symbols, whatever the organism studied; row order is not kept.

Column: mmc2.xlsx-Scores_Fig_2G-Xenobiotic_metabolism
Genes (9): ACSM2B, BAAT, CES2, CYP1A2, CYP2E1, CYP3A4, EPHX1, GSTA2, SULT2A1

Column: mmc2.xlsx-Scores_Fig_2G-Fatty_acid_biosynthesis
Genes (5): ACSM2B, CD74, CYP1A2, CYP2E1, CYP3A4

Column: mmc2.xlsx-Scores_Fig_2G-Retinoid_metabolic_process
Genes (6): ADH1C, APOA4, CYP1A2, CYP3A4, CYP3A5, RBP4

Column: mmc2.xlsx-Scores_Fig_2G-Secretion
Genes (12): ALB, FGA, FGB, FGG, HP, IGF1, IL1RN, ORM1, PLA2G2A, TF, TIMP1, TTR

Column: mmc2.xlsx-Scores_Fig_4A-HLA_Class_II
Genes (7): CD74, HLA-DPA1, HLA-DPB1, HLA-DQB1, HLA-DRA, HLA-DRB1, HLA-DRB5

Column: mmc2.xlsx-Scores_Fig_4A-GAG_metabolism
Genes (10): CD44, GPC3, HAS1, HAS2, LUM, OGN, PIM1, SDC2, UGDH, VCAN

Column: mmc2.xlsx-Score_Fig_S2K-Kupffer_signature
Genes (8): ARL4C, CD163, CD5L, MERTK, NR1H3, SIGLEC1, TIMD4, VCAM1

Column: mmc2.xlsx-Scores_Fig_S4B-VSMC_score
Genes (6): CNN1, HEXIM1, MYH11, MYLK, SMTN, TAGLN

Column: mmc2.xlsx-Scores_Fig_S4B-HSC_score
Genes (18): BGN, COLEC11, CXCL12, CYGB, DCN, DPT, FBLN5, HGF, IGFBP3, IGFBP7, LRAT, NGFR, OLFML3, PTN, QSOX1, RGS5, SPARC, STEAP4

Column: mmc2.xlsx-Scores_Fig_S4H-HSC1_signature; mmc6.xls-HSC1_specific-Gene_Overlap_Up_in_HSC1_vs_HSC2_and_HSC-specific
Genes (59): AEBP1, ANXA1, ARID5B, C16orf89, C1S, C7, CCDC80, CCL2, CCN1, CFH, CH25H, COL1A1, COL1A2, COL4A4, COL6A2, DOK5, DPT, EFEMP1, ELN, FBLN1, FBLN5, FGF7, FIBIN, FRZB, GEM, GFPT2, GPC3, GSTM5, HAS1, HAS2, ITGBL1, LHFPL6, LMNA, LOXL1, LUM, MFAP4, MFGE8, MMP19, MMP2, MSC, NFASC, NTRK2, OGN, PCOLCE, PDLIM4, PMP22, PODN, PTGDS, RGS16, SLIT3, SRPX, SSPN, STEAP2, THBS1, THY1, TPM2, TWIST2, VASN, VIM

Column: mmc2.xlsx-Scores_Fig_S4H-HSC2_signature; mmc6.xls-HSC2_specific-Gene_Overlap_Up_in_HSC2_vs_HSC1_and_HSC-specific
Genes (71): ADAMTS13, ADAMTS2, AGTR1, ANGPTL6, ASPN, BGN, BMP1, BMP10, C1QTNF1, CALD1, CCDC3, CD99, CIRBP, CITED2, CLEC11A, COL25A1, COLEC10, COLEC11, CSRP1, CXCL12, CXCL14, DAAM1, DBH, DCN, ECM1, EDNRB, EPS8, FILIP1L, GGT5, GPX3, GRK5, HGF, HHIP, HMOX2, IGFBP3, ITM2C, KAZN, LRAT, MAP1LC3A, MASP1, MYL9, NGFR, NTF3, OLFML3, PAG1, PGF, PLEKHH2, POSTN, PROCR, PTH1R, RAMP1, RBP1, RGS5, RIPOR3, RSPO3, SAMD11, SELENOM, SEMA5A, SEPTIN4, SSTR2, ST6GAL2, STEAP4, SYT1, TBXA2R, TLCD4, TMEM100, TMEM204, TMEM47, TMEM59, TNFRSF11B, VIPR1

Column: mmc4.xlsx-Up_in_PC_HEP_vs_PP_HEP-Gene
Genes (94): ACSM2B, ACTB, ADH1C, ADIRF, ALAS1, ALDH2, APOA4, AQP9, B2M, BAAT, CCL20, CCND1, CD14, CD24, CD59, CD63, CD74, CEBPD, CES2, CFL1, CITED4, CLDN3, CLDN7, CLIC1, CLU, CST3, CSTB, CXCL10, CXCL2, CYB5A, CYP1A2, CYP2E1, CYP3A4, CYP3A5, DCXR, DEPP1, DNAAF1, DUSP1, EEF1A1, EPHX1, ERRFI1, FCGRT, FGGY, FOS, FTH1, FTL, GADD45A, GAPDH, GDF15, GLUL, GSTA2, HLA-A, HLA-B, HLA-C, HPD, HSPB1, IFI27, IFI6, IGFBP1, IGFBP2, IL32, INSR, ISG15, ITM2B, JUN, JUNB, KLF6, LEAP2, MDK, MFSD2A, MT1G, NFKBIA, OSGIN1, PDLIM1, PHLDA1, PIGR, PLIN2, PRAP1, RAMP1, RASD1, RBP4, RHOB, RTP3, SLCO1B3, SOX4, SPP2, SULT2A1, THBS1, TM4SF4, TMSB4X, TNFRSF12A, TPM1, TSKU, TXNIP

Column: mmc4.xlsx-Up_in_PP_HEP_vs_PC_HEP-Gene
Genes (29): ALB, ALDOB, ASS1, CCDC71L, CRP, CYP2A6, CYP2A7, CYP3A7, DEFB1, FGA, FGB, FGG, FGL1, HAL, HAMP, HP, HPGD, HPX, IGF1, IL1RN, NNMT, ORM1, PLA2G2A, SDS, SGK1, TF, TIMP1, TTR, UGT2B7

Column: mmc5.xlsx-HSC_specific_overlap-HSC_specific_signature
Genes (331): ABI3BP, ACSL3, ACTA2, ACTN1, ADAMTS1, ADAMTS13, ADAMTS2, ADAMTSL2, ADAMTSL3, ADCY3, AEBP1, AGTR1, ALDH1A1, ANGPTL1, ANGPTL2, ANGPTL6, ANK3, ANTXR1, ANXA1, AOC3, ARHGAP10, ARHGAP15, ARID5B, ASPN, ATRAID, BGN, BMP1, BMP10, BMP5, BNIP3L, BSG, BST1, C16orf89, C1QTNF1, C1R, C1S, C7, CAB39L, CALD1, CAVIN3, CCBE1, CCDC102B, CCDC146, CCDC3, CCDC80, CCL2, CCL21, CCN1, CD248, CD81, CD99, CDH19, CEBPD, CERCAM, CFH, CH25H, CIRBP, CITED2, CKB, CLEC11A, CNTFR, CNTN4, COL12A1, COL14A1, COL16A1, COL1A1, COL1A2, COL25A1, COL3A1, COL4A2, COL4A4, COL5A1, COL5A2, COL6A1, COL6A2, COL6A3, COLEC10, COLEC11, COX7A1, COXFA4L2, CPQ, CREB3L1, CRISPLD2, CSRP1, CTSF, CTSK, CXCL12, CXCL14, CYBRD1, CYGB, DAAM1, DACT1, DBH, DCN, DDR2, DKK3, DOK5, DPT, DSE, ECM1, EDNRB, EFEMP1, EFEMP2, ELN, EMILIN1, EPS8, F3, FAM180A, FBLN1, FBLN2, FBLN5, FBN1, FERMT2, FGF7, FHL1, FHL2, FHL3, FIBIN, FILIP1L, FKBP10, FKBP7, FMOD, FOXO3, FRZB, FSTL1, GADD45B, GAS1, GATA6, GEM, GFPT2, GGT5, GLT8D2, GPC3, GPC6, GPX3, GRK5, GSTM3, GSTM5, GUCY1A1, GUCY1B1, HAND2, HAS1, HAS2, HGF, HHIP, HILPDA, HMCN1, HMOX2, HSPA2, HSPB6, HTRA1, ID4, IGFBP3, IGFBP5, IGFBP6, IGFBP7, INAFM1, INMT, ISLR, ITGBL1, ITM2C, JADE1, KAZN, KCNE4, LAMA2, LAMB1, LAPTM4A, LGALS3BP, LHFPL6, LHX2, LMNA, LOXL1, LRAT, LRPAP1, LRRC17, LTBP1, LTBP4, LUM, MAP1B, MAP1LC3A, MASP1, MEGF6, MFAP4, MFGE8, MICALL2, MLLT11, MMP19, MMP2, MMP23B, MOK, MORF4L2, MPZL1, MSC, MSRB3, MXRA5, MXRA8, MYL9, MYLK, NDN, NDRG2, NEXN, NFASC, NFIA, NGFR, NID2, NOP56, NPR3, NTF3, NTRK2, OGN, OLFML1, OLFML3, P4HA2, PAG1, PALLD, PAMR1, PCDH9, PCOLCE, PDE1A, PDE3A, PDGFRA, PDGFRB, PDIA3, PDLIM3, PDLIM4, PEG3, PGF, PHLDA1, PLAC9, PLAGL1, PLEKHH2, PMP22, PODN, POSTN, PPIC, PPP1R12B, PPP1R14A, PRELP, PRKAR2B, PRKG1, PROCR, PROS1, PTEN, PTGDS, PTGIR, PTH1R, PTN, QSOX1, RAMP1, RBMS3, RBP1, RCN3, RERG, RGS16, RGS4, RGS5, RIPOR3, RND3, RNF150, RSPO3, S1PR3, SAMD11, SCARA5, SCPEP1, SELENOM, SEMA5A, SEPTIN11, SEPTIN4, SEPTIN7, SERPINE2, SFRP1, SGCA, SGCD, SGCE, SIDT2, SLC38A2, SLIT3, SMIM3, SNAI2, SOCS1, SON, SPARC, SPRY1, SPRY2, SRPX, SRPX2, SSPN, SSTR2, ST6GAL2, STEAP2, STEAP4, STING1, SVEP1, SYNPO2, SYT1, SYTL2, TAGLN, TANC1, TBXA2R, TCEAL1, TCEAL4, TCEAL7, TCF21, TGFB1I1, THBS1, THBS2, THY1, TLCD4, TMED2, TMEM100, TMEM204, TMEM47, TMEM59, TMEM98, TNFRSF11B, TNXB, TP53I13, TPM2, TSLP, TSPAN4, TUSC3, TWIST2, TWSG1, USP53, VASN, VCL, VEGFC, VIM, VIPR1, WFDC1, ZBTB16

Column: mmc5.xlsx-Up_in_HSC_vs_HEP-Gene
Genes (1083): ABI2, ABI3BP, ACSL3, ACTA2, ACTB, ACTG1, ACTL6A, ACTN1, ACTN4, ACTR3, ADAM9, ADAMTS1, ADAMTS13, ADAMTS2, ADAMTSL2, ADAMTSL3, ADCY3, ADD1, ADD3, ADGRA2, ADGRE5, ADM, AEBP1, AGTR1, AKAP12, AKAP13, ALDH1A1, AMMECR1, AMOTL1, AMOTL2, ANGPTL1, ANGPTL2, ANGPTL6, ANK3, ANKS1A, ANTXR1, ANXA1, ANXA2, ANXA5, ANXA6, AOC3, AP2M1, APOBEC3C, APP, ARF1, ARF4, ARGLU1, ARHGAP10, ARHGAP15, ARHGAP24, ARHGDIA, ARHGDIB, ARHGEF2, ARID5B, ARL13B, ARL2, ARL6IP5, ARL6IP6, ARLN, ARMCX1, ARMCX2, ARPC1B, ARPC2, ARPC5, ASAH1, ASAP1, ASPN, ATF4, ATP1B3, ATP6AP2, ATP6V0E1, ATP6V1G1, ATRAID, AXL, B2M, BACE2, BAMBI, BATF3, BBX, BEX3, BEX4, BGN, BICC1, BLVRA, BMP1, BMP10, BMP2, BMP5, BMPER, BMPR2, BNIP3L, BRK1, BSG, BST1, BST2, BTF3, BTG1, BTG2, BTG3, C11orf58, C11orf96, C12orf57, C16orf89, C1QTNF1, C1R, C1S, C1orf198, C1orf21, C1orf56, C7, CAB39L, CALCRL, CALD1, CALHM2, CALM2, CALU, CAP1, CAPN2, CAPZA2, CARD16, CAV1, CAV2, CAVIN1, CAVIN3, CBLB, CBX6, CCBE1, CCDC102B, CCDC14, CCDC146, CCDC3, CCDC66, CCDC80, CCDC85B, CCL2, CCL21, CCN1, CCN2, CCND2, CCND3, CCNI, CCT2, CD164, CD248, CD44, CD47, CD59, CD63, CD74, CD81, CD99, CDC42, CDC42EP3, CDC42EP4, CDC42EP5, CDC42SE1, CDH19, CDKN1C, CEBPB, CEBPD, CELF2, CERCAM, CFD, CFH, CFL1, CH25H, CHIC2, CHST12, CHST15, CHST7, CHSY1, CIRBP, CITED2, CKB, CLDN11, CLDND1, CLEC11A, CLEC2B, CLIC1, CLIC4, CLSTN1, CLTA, CMTM3, CNBP, CNN2, CNN3, CNPY4, CNRIP1, CNTFR, CNTN4, COL12A1, COL14A1, COL16A1, COL1A1, COL1A2, COL25A1, COL3A1, COL4A1, COL4A2, COL4A4, COL5A1, COL5A2, COL6A1, COL6A2, COL6A3, COLEC10, COLEC11, COMMD6, COTL1, COX7A1, COXFA4L2, CPE, CPQ, CREB3L1, CREB5, CRIM1, CRIP2, CRISPLD2, CRTAP, CRYAB, CSF1, CSNK1A1, CSNK1E, CSRP1, CST3, CTBP2, CTSC, CTSD, CTSF, CTSK, CTSL, CXCL12, CXCL14, CYBA, CYBRD1, CYGB, CYTH2, DAAM1, DAB2, DACT1, DAPK3, DBH, DCN, DDAH2, DDR2, DDX17, DDX24, DDX5, DEGS1, DENND2A, DENND2B, DKK3, DLC1, DNAJB6, DNASE1L3, DOK5, DPT, DPYSL2, DRAM1, DSE, DSEL, DSTN, DUT, DYNLL1, DYNLT1, ECM1, ECRG4, EDNRB, EEF1A1, EEF1D, EEF2, EFEMP1, EFEMP2, EFHC1, EGFL7, EHD2, EID1, EIF1, EIF1B, EIF3E, EIF3F, EIF4A1, EIF4A2, EIF4A3, EIF5A, ELN, EMILIN1, EMP1, EMP3, ENDOD1, ENG, EPAS1, EPB41L2, EPS8, ERH, ESAM, ETS1, EVA1B, F2R, F3, FAM180A, FAM3C, FBLIM1, FBLN1, FBLN2, FBLN5, FBN1, FCGRT, FERMT2, FEZ1, FGF7, FGFR1, FGFR1OP2, FGFR2, FGL2, FHL1, FHL2, FHL3, FIBIN, FIGN, FILIP1, FILIP1L, FKBP10, FKBP1A, FKBP7, FKBP9, FLNA, FMOD, FOSL1, FOXO3, FRMD4A, FRZB, FSTL1, FSTL3, FTH1, FUS, FXYD5, FXYD6, FZD1, GABARAPL2, GADD45B, GAS1, GAS6, GATA6, GEM, GFPT2, GGT5, GJA1, GJA4, GLIPR1, GLIPR2, GLIS3, GLS, GLT8D2, GMFG, GNB4, GNG11, GNL1, GPATCH8, GPC1, GPC3, GPC6, GPM6A, GPNMB, GPR183, GPX3, GRK5, GRN, GSN, GSTM3, GSTM5, GSTP1, GUCY1A1, GUCY1B1, GYG1, GYPC, H2AZ1, H3-3A, H3-3B, HAND2, HAS1, HAS2, HAT1, HCLS1, HDAC7, HDGFL3, HES4, HEXB, HGF, HHIP, HIC1, HIF1A, HILPDA, HK1, HLA-A, HLA-B, HLA-C, HLA-DMA, HLA-DMB, HLA-DPA1, HLA-DPB1, HLA-DQA1, HLA-DQB1, HLA-DRA, HLA-DRB1, HLA-DRB5, HLA-E, HLA-F, HLA-G, HLX, HMCN1, HMGB1, HMGB2, HMGN2, HMGN4, HMGXB4, HMOX2, HNRNPA0, HNRNPA1, HNRNPA2B1, HNRNPDL, HNRNPF, HNRNPH3, HNRNPK, HNRNPU, HOXB2, HSBP1, HSP90AA1, HSP90AB1, HSPA2, HSPB1, HSPB6, HSPG2, HTRA1, ID3, ID4, IER3, IFI16, IFI27L2, IFI6, IFITM1, IFITM2, IFITM3, IFT57, IGF2BP2, IGFBP3, IGFBP4, IGFBP5, IGFBP6, IGFBP7, IL1R1, IL33R, IL6ST, ILK, IMPDH2, INAFM1, INMT, IQGAP1, IRF1, ISCU, ISLR, ISYNA1, ITGA9, ITGAV, ITGB1, ITGBL1, ITIH5, ITM2B, ITM2C, JADE1, JDP2, JUN, JUNB, KAZN, KCNE4, KCNK6, KCTD10, KCTD12, KDM6B, KIAA0040, KIF5B, KIFBP, KLF4, KLF7, KMT2E, LAMA2, LAMB1, LAMC1, LAMP1, LAPTM4A, LARP6, LBH, LDB2, LDHB, LEPROT, LGALS1, LGALS3, LGALS3BP, LHFPL6, LHX2, LIFR, LIMA1, LIMS1, LITAF, LIX1L, LMCD1, LMNA, LOXL1, LRAT, LRPAP1, LRRC17, LRRC32, LSP1, LTBP1, LTBP4, LUC7L3, LUM, LUZP1, LY6E, LY96, LZTS2, MACF1, MAF1, MAFF, MAGED2, MAP1B, MAP1LC3A, MAP3K8, MAP4, MAP7D1, MAPK3, MAPRE1, MARCKS, MARCKSL1, MASP1, MAT2A, MATN2, MDK, MED22, MEF2C, MEGF6, MEIS2, METTL9, MFAP4, MFGE8, MGP, MICALL2, MIDEAS, MINDY2, MLF1, MLLT11, MLXIP, MMP14, MMP19, MMP2, MMP23B, MOK, MORF4L1, MORF4L2, MPZL1, MRAS, MSC, MSN, MSRB3, MTCH1, MTHFD1L, MTHFD2, MUS81, MXRA5, MXRA7, MXRA8, MYADM, MYC, MYH10, MYL12A, MYL12B, MYL6, MYL9, MYLIP, MYLK, MYO10, MZT1, N4BP2L2, NABP1, NACA, NAP1L1, NBDY, NBEAL1, NBL1, NDN, NDRG2, NENF, NEURL1B, NEXN, NFASC, NFATC1, NFATC2, NFE2L2, NFIA, NFIB, NFKBIA, NGFR, NIBAN2, NICOL1, NID1, NID2, NOP53, NOP56, NOTCH1, NPC2, NPDC1, NPM1, NPR3, NPTN, NPY1R, NR2F1, NR2F2, NR4A1, NRP1, NRP2, NTF3, NTRK2, NUCB1, NUCKS1, NUCLEOLIN, NUP93, NXT1, OAZ1, OGN, OLFML1, OLFML3, OSMR, P3H2, P4HA2, P4HTM, PABPC1, PAG1, PALLD, PAM, PAMR1, PAN3, PBX1, PBXIP1, PCDH9, PCGF2, PCOLCE, PCSK5, PCSK7, PDE1A, PDE3A, PDGFRA, PDGFRB, PDIA3, PDLIM1, PDLIM3, PDLIM4, PDLIM7, PEA15, PEG3, PELO, PER2, PFDN5, PFKP, PFN1, PFN2, PGF, PHACTR2, PHF1, PHF14, PHLDA1, PHLDB1, PIP4K2A, PKIG, PKM, PLAC9, PLAGL1, PLAT, PLAU, PLAUR, PLD3, PLEKHH2, PLEKHO1, PLIN3, PLK3, PLPP1, PLTP, PLXDC2, PMP22, PNISR, PNMA1, PNRC1, PNRC2, PODN, POSTN, PPDPF, PPIA, PPIC, PPIL4, PPP1CB, PPP1R12A, PPP1R12B, PPP1R14A, PPP1R15A, PPP1R2, PPT1, PRAF2, PRCP, PRELP, PRICKLE2, PRKAR1A, PRKAR2B, PRKG1, PRNP, PROCR, PROS1, PRPF38B, PRRC2C, PRSS23, PSAP, PSIP1, PTEN, PTGDS, PTGER2, PTGIR, PTGIS, PTH1R, PTMA, PTN, PTPN1, PTPRA, PTPRN2, PWWP2A, PXDN, QSOX1, RAB28, RAB31, RAB34, RAB5C, RAB7A, RAB8B, RAC1, RACK1, RAMP1, RAN, RAPGEF5, RBM3, RBM39, RBMS1, RBMS3, RBMX, RBP1, RBPJ, RBPMS, RCN2, RCN3, RECK, RELL1, RELN, RERG, REXO2, RFTN1, RFX2, RGCC, RGS16, RGS2, RGS4, RGS5, RHOA, RHOC, RIPOR3, RND3, RNF145, RNF146, RNF150, RNH1, RNPS1, ROBO1, RPL10, RPL10A, RPL12, RPL13, RPL13A, RPL14, RPL15, RPL18, RPL18A, RPL21, RPL22, RPL23, RPL23A, RPL24, RPL26, RPL29, RPL3, RPL31, RPL32, RPL34, RPL35A, RPL36, RPL36AL, RPL4, RPL5, RPL7, RPL7A, RPL8, RPL9, RPLP2, RPP25, RPS13, RPS15, RPS18, RPS23, RPS24, RPS25, RPS27, RPS27A, RPS3, RPS3A, RPS4X, RPS6, RPS7, RPS8, RPSA, RRAS, RSL24D1, RSPO3, RSRP1, RTL8A, RTL8C, RTN2, RTN4, S100A10, S100A11, S100A13, S100A6, S1PR3, SAMD11, SAMHD1, SBDS, SBF2, SCARA5, SCPEP1, SDC3, SDCBP, SEC62, SELENOF, SELENOM, SELENOS, SELENOW, SEMA5A, SEPTIN11, SEPTIN4, SEPTIN7, SERPINB6, SERPINE2, SERPINH1, SERTAD1, SERTAD3, SFRP1, SFT2D1, SGCA, SGCB, SGCD, SGCE, SH3BGRL, SH3BP5, SIDT2, SIRAL2, SKIL, SKP1, SLBP, SLC10A3, SLC1A5, SLC25A36, SLC25A6, SLC2A3, SLC35F6, SLC37A3, SLC38A2, SLC39A13, SLC52A2, SLC66A3, SLC75A1, SLCO3A1, SLIT3, SMARCD3, SMIM3, SMTN, SNAI2, SNCA, SNRPB, SNRPB2, SNRPN, SNTB2, SNX3, SOCS1, SOCS3, SOD3, SON, SOX4, SPARC, SPARCL1, SPART, SPATS2L, SPHK1, SPINT2, SPON1, SPRED1, SPRY1, SPRY2, SPRY4, SPTSSA, SQSTM1, SRGN, SRI, SRP14, SRPX, SRPX2, SRRM2, SRSF10, SRSF11, SRSF2, SRSF3, SRSF5, SRSF7, SSB, SSBP4, SSPN, SSR2, SSTR2, ST3GAL4, ST6GAL2, STARD3NL, STEAP2, STEAP4, STING1, STOM, STX12, SUB1, SUMO2, SVEP1, SYDE1, SYNGR1, SYNJ2, SYNPO2, SYPL1, SYT1, SYTL2, TACC1, TAGLN, TAGLN2, TANC1, TAX1BP3, TBXA2R, TCEAL1, TCEAL3, TCEAL4, TCEAL7, TCEAL9, TCF21, TCF25, TCF4, TCIM, TEAD3, TEAD4, TERF2IP, TFPI, TFPI2, TGFB1, TGFB1I1, TGFBR2, TGFBR3, THBD, THBS1, THBS2, THY1, TIMP1, TIMP2, TIMP3, TINAGL1, TLCD4, TLR4, TM2D1, TMA7, TMBIM4, TMED2, TMED3, TMED9, TMEM100, TMEM109, TMEM165, TMEM185A, TMEM204, TMEM243, TMEM255B, TMEM43, TMEM47, TMEM50A, TMEM51, TMEM59, TMEM98, TMSB10, TMSB4X, TNFAIP2, TNFRSF11B, TNFRSF12A, TNFRSF1A, TNFRSF21, TNFSF12, TNS1, TNS2, TNXB, TOMM7, TP53I13, TP53RK, TPI1, TPM1, TPM2, TPM4, TPPP3, TRAPPC2B, TRIB2, TRIOBP, TRIP10, TRIP6, TRIR, TSC22D1, TSC22D3, TSLP, TSPAN3, TSPAN4, TSPYL2, TUBA1A, TUBA1B, TUBB6, TUSC3, TWIST2, TWSG1, TXNIP, TYROBP, UACA, UBC, UBE2B, UBE2D3, UBE2E2, UBE2I, UBE2Q2, UGCG, USP11, USP53, VAMP2, VAPA, VASN, VCAM1, VCAN, VCL, VDAC2, VEGFC, VIM, VIPR1, VMP1, VSIR, WASF2, WFDC1, WIPF1, WLS, WSB1, XRCC6, YBX1, YBX3, YPEL5, YWHAB, YWHAH, YWHAQ, YWHAZ, ZBTB16, ZBTB38, ZEB2, ZFP36, ZFP36L2, ZNF703, ZSCAN18, ZYX

Column: mmc5.xlsx-Up_in_HSC_vs_CC-Gene
Genes (681): A2M, ABCA1, ABCA6, ABCA8, ABCC9, ABI3BP, ACSL3, ACTA2, ACTN1, ADAMTS1, ADAMTS13, ADAMTS2, ADAMTSL2, ADAMTSL3, ADCY3, ADGRA2, ADGRE5, ADGRL2, ADH1B, ADM, AEBP1, AGTR1, AKAP12, ALDH1A1, AMMECR1, ANGPTL1, ANGPTL2, ANGPTL4, ANGPTL6, ANK3, ANKS1A, ANTXR1, ANTXR2, ANXA1, ANXA6, AOC3, AP2M1, APOE, APOL1, ARHGAP10, ARHGAP15, ARHGDIB, ARID5A, ARID5B, ARL13B, ARL6IP5, ARLN, ARMCX1, ARRDC3, ASAP1, ASPN, ATP1B3, ATRAID, AXL, B2M, BAG2, BATF3, BCL6, BGN, BMERB1, BMP1, BMP10, BMP5, BMPER, BMPR2, BNIP3L, BSG, BST1, BST2, C11orf96, C16orf89, C1QTNF1, C1R, C1S, C1orf21, C7, CAB39L, CALCRL, CALD1, CALHM2, CALR, CALU, CARD16, CAV1, CAVIN1, CAVIN3, CBLB, CCBE1, CCDC102B, CCDC146, CCDC3, CCDC80, CCDC85B, CCL2, CCL21, CCN1, CCNI, CCPG1, CD14, CD248, CD302, CD4, CD44, CD63, CD74, CD81, CD99, CDC42EP3, CDC42EP5, CDH19, CEBPB, CEBPD, CELF2, CERCAM, CFH, CH25H, CHIC2, CHID1, CHRD, CHST12, CIRBP, CITED2, CKB, CLDN11, CLEC11A, CLEC2B, CLIC4, CNBP, CNN3, CNPY4, CNRIP1, CNTFR, CNTN4, COL12A1, COL14A1, COL16A1, COL1A1, COL1A2, COL25A1, COL3A1, COL4A1, COL4A2, COL4A4, COL5A1, COL5A2, COL6A1, COL6A2, COL6A3, COLEC10, COLEC11, COTL1, COX7A1, COXFA4, COXFA4L2, CPED1, CPQ, CREB3L1, CRISPLD2, CRTAP, CSNK1A1, CSRP1, CST3, CTSC, CTSD, CTSF, CTSK, CTSL, CXCL12, CXCL14, CYBA, CYBRD1, CYGB, DAAM1, DACT1, DBH, DCN, DDR2, DEGS1, DENND2A, DKK3, DLC1, DMD, DNASE1L3, DOK5, DPT, DPYSL2, DSE, ECM1, ECM2, ECRG4, EDNRB, EFEMP1, EFEMP2, EGFL7, EID1, EIF4A1, ELN, EMILIN1, EMP1, EMP3, ENG, EPAS1, EPHX1, EPS8, ESAM, EVA1B, EVI5, F10, F2R, F3, FAM180A, FBLN1, FBLN2, FBLN5, FBN1, FCGRT, FERMT2, FEZ1, FGF7, FGL2, FHL1, FHL2, FHL3, FIBIN, FILIP1, FILIP1L, FKBP10, FKBP7, FMOD, FN1, FOXO3, FRZB, FSTL1, FTH1, FTL, FXYD1, FXYD5, FXYD6, G0S2, GABARAPL2, GADD45B, GAS1, GAS6, GATA6, GEM, GFPT2, GGT5, GJA1, GJA4, GLIPR1, GLIPR2, GLT8D2, GMFG, GNB4, GNG11, GPC3, GPC6, GPM6A, GPNMB, GPR183, GPX3, GRK5, GRN, GSN, GSTA1, GSTM3, GSTM5, GUCY1A1, GUCY1B1, GYG1, HAND2, HAS1, HAS2, HAT1, HCLS1, HDGFL3, HGF, HHIP, HIC1, HILPDA, HK1, HLA-A, HLA-B, HLA-C, HLA-DMA, HLA-DMB, HLA-DPA1, HLA-DPB1, HLA-DQA1, HLA-DQB1, HLA-DRA, HLA-DRB1, HLA-DRB5, HLA-E, HLA-G, HLX, HMCN1, HMOX2, HOXB2, HS3ST3B1, HSBP1, HSP90B1, HSPA2, HSPB6, HTRA1, HYCC1, ID3, ID4, IFI16, IFI27, IFI27L2, IFI6, IFITM1, IFITM2, IFITM3, IFNGR1, IGFBP3, IGFBP4, IGFBP5, IGFBP6, IGFBP7, IKBIP, IL1R1, IL33R, IL6ST, INAFM1, INMT, ISCU, ISLR, ITGA1, ITGA9, ITGBL1, ITM2B, ITM2C, JADE1, JDP2, KANK1, KAZN, KCNE4, KCNJ8, KCNK6, KCTD12, KDELR2, KIAA0040, KLF7, KLF9, LAMA2, LAMB1, LAMP1, LAPTM4A, LBH, LDB2, LDHA, LGALS1, LGALS3BP, LHFPL6, LHX2, LIFR, LIMA1, LIMS1, LIX1L, LMNA, LOXL1, LRAT, LRP1, LRPAP1, LRRC17, LRRC32, LTBP1, LTBP4, LUM, LY6E, LY96, MAGEH1, MAP1B, MAP1LC3A, MARCKS, MASP1, MATN2, MEF2C, MEGF6, MFAP4, MFGE8, MGP, MICALL2, MLLT11, MMP19, MMP2, MMP23B, MOK, MORF4L1, MORF4L2, MPZL1, MRAS, MSC, MSRB3, MT1A, MT1E, MT1M, MT1X, MT2A, MXRA5, MXRA7, MXRA8, MYC, MYH10, MYL9, MYLK, NAAA, NBL1, NDN, NDRG2, NEURL1B, NEXN, NFASC, NFATC2, NFIA, NGFR, NICOL1, NID1, NID2, NNMT, NOP56, NPC2, NPDC1, NPR3, NPTN, NPY1R, NR1H4, NR2F1, NRP2, NTF3, NTRK2, NUCB1, NUPR1, OAT, OGN, OLFML1, OLFML3, OSMR, OST4, P3H2, P4HA2, PAG1, PALLD, PAM, PAMR1, PCDH9, PCOLCE, PCSK5, PCSK7, PDE1A, PDE3A, PDGFRA, PDGFRB, PDIA3, PDK4, PDLIM3, PDLIM4, PDLIM7, PEG3, PELO, PGF, PGM3, PHLDA1, PHLDB1, PIM1, PKIG, PLAC9, PLAGL1, PLAT, PLAU, PLD3, PLEKHH2, PLEKHO1, PLIN3, PLOD1, PLPP1, PLPP3, PLS3, PLTP, PLXDC2, PMP22, PNISR, PODN, POSTN, PPIB, PPIC, PPIL4, PPP1R12B, PPP1R14A, PRELP, PRICKLE2, PRKAR2B, PRKG1, PRNP, PROCR, PROS1, PRSS23, PSAP, PSIP1, PTEN, PTGDS, PTGER2, PTGIR, PTGIS, PTH1R, PTN, PTPN1, PTPRN2, PXDN, QSOX1, RAB34, RAMP1, RARRES2, RASGEF1B, RBMS1, RBMS3, RBP1, RCN3, RECK, RELN, RERG, REXO2, RFTN1, RGCC, RGS16, RGS2, RGS4, RGS5, RIPOR3, RND3, RNF146, RNF150, ROBO1, RORA, RPP25, RRAS, RSPO3, S100A13, S1PR3, SAMD11, SAMHD1, SCARA5, SCPEP1, SEC62, SELENBP1, SELENOF, SELENOM, SELENOP, SEMA5A, SEPTIN11, SEPTIN4, SEPTIN7, SERINC3, SERPINB6, SERPINE2, SERPINF1, SERPINH1, SFRP1, SGCA, SGCD, SGCE, SGK1, SH3BGRL, SH3BP5, SIDT2, SIRAL2, SLC16A1, SLC2A3, SLC38A2, SLIT3, SMIM3, SMTN, SNAI2, SNCA, SOCS1, SOCS2, SOCS3, SON, SORBS1, SPARC, SPARCL1, SPON2, SPRY1, SPRY2, SPRY4, SRGN, SRI, SRPX, SRPX2, SSPN, SSTR2, ST3GAL4, ST6GAL2, STAT3, STEAP2, STEAP4, STING1, STOM, SVEP1, SYNPO2, SYT1, SYTL2, TAGLN, TAGLN2, TANC1, TBXA2R, TCEAL1, TCEAL4, TCEAL7, TCF21, TCF25, TCF4, TFPI, TGFB1, TGFB1I1, TGFBI, TGFBR2, TGFBR3, THBD, THBS1, THBS2, THY1, TIMP1, TIMP2, TIMP3, TLCD4, TLR4, TM2D1, TMED2, TMEM100, TMEM165, TMEM176A, TMEM204, TMEM255B, TMEM47, TMEM50A, TMEM59, TMEM70, TMEM98, TMSB4X, TNFRSF11B, TNFRSF1A, TNFSF12, TNS2, TNXB, TP53I13, TP53RK, TPM2, TRAM2, TRIB2, TSC22D1, TSC22D3, TSLP, TSPAN4, TSPYL2, TUBB6, TUSC3, TWIST2, TWSG1, TXNIP, TYROBP, UACA, UBB, UBE2E2, USP53, VAMP2, VASN, VCAM1, VCL, VEGFC, VIM, VIPR1, WFDC1, WIPF1, ZBTB16, ZEB2, ZFP36L2, ZNF503, ZNF703

Column: mmc5.xlsx-Up_in_HSC_vs_EC-Gene
Genes (599): AASS, ABCA1, ABCA6, ABCA8, ABCC9, ABI3BP, ACADVL, ACSL3, ACTA2, ACTB, ACTG1, ACTL6A, ACTN1, ACTN4, ADAMTS1, ADAMTS13, ADAMTS2, ADAMTSL2, ADAMTSL3, ADCY3, ADGRE5, ADH1B, ADH5, ADI1, AEBP1, AGPAT2, AGTR1, ALDH1A1, ALDH2, AMOTL2, ANGPTL1, ANGPTL2, ANGPTL6, ANK3, ANTXR1, ANTXR2, ANXA1, ANXA5, ANXA6, AOC3, AOPEP, APLP2, APOE, APOH, ARHGAP10, ARHGAP15, ARHGAP24, ARHGEF26, ARID5B, ARL6IP5, ARMCX2, ASPN, ATP1B1, ATRAID, AXL, BAG2, BAMBI, BATF3, BCL6, BDH2, BGN, BICC1, BMERB1, BMP1, BMP10, BMP5, BNIP3L, BSG, BST1, C12orf57, C16orf89, C1QTNF1, C1R, C1S, C1orf198, C3, C5orf15, C7, CAB39L, CALD1, CALM2, CAMK1D, CAMK2D, CAMK2N1, CAVIN3, CBX6, CCBE1, CCDC102B, CCDC107, CCDC146, CCDC3, CCDC80, CCL2, CCL21, CCN1, CCN2, CCPG1, CD164, CD248, CD302, CD44, CD63, CD74, CD81, CD99, CDC37L1, CDH19, CDH2, CEBPB, CEBPD, CELF2, CERCAM, CFD, CFH, CFI, CH25H, CHID1, CHPF, CHRD, CIRBP, CITED2, CKB, CLEC11A, CNN2, CNTFR, CNTN4, COL12A1, COL14A1, COL16A1, COL1A1, COL1A2, COL25A1, COL27A1, COL3A1, COL4A2, COL4A4, COL5A1, COL5A2, COL6A1, COL6A2, COL6A3, COLEC10, COLEC11, COX7A1, COXFA4, COXFA4L2, CPQ, CREB3L1, CRISPLD2, CRYAB, CSRP1, CSRP2, CST3, CTSC, CTSF, CTSK, CXCL12, CXCL14, CYBA, CYBRD1, CYGB, DAAM1, DACT1, DBH, DCBLD2, DCN, DDR2, DEGS1, DENND2B, DKK3, DMD, DOK5, DPT, DSE, DSEL, DST, DSTN, ECHDC2, ECM1, ECM2, EDNRB, EFEMP1, EFEMP2, EGFR, EIF4A2, ELN, EMILIN1, EPHX1, EPS8, ERRFI1, EXT1, F10, F3, FAM180A, FAM3C, FBLN1, FBLN2, FBLN5, FBN1, FERMT2, FGF7, FGFR2, FGL2, FHL1, FHL2, FHL3, FIBIN, FIGN, FILIP1L, FKBP10, FKBP7, FLNA, FMOD, FN1, FOXO3, FRMD6, FRZB, FSTL1, FSTL3, FXYD1, FZD1, G0S2, GADD45A, GADD45B, GAS1, GATA6, GDE1, GEM, GFPT2, GGT5, GLIPR1, GLIS3, GLT8D2, GLUL, GPC1, GPC3, GPC6, GPNMB, GPR183, GPX3, GRHPR, GRK5, GSTA1, GSTM3, GSTM5, GTF2B, GUCY1A1, GUCY1B1, H2AJ, HAND2, HAS1, HAS2, HDDC2, HGF, HHIP, HILPDA, HLA-DMA, HLA-DMB, HLA-DPA1, HLA-DPB1, HLA-DQA1, HLA-DQB1, HLA-DRA, HLA-DRB1, HLA-DRB5, HMCN1, HMOX2, HNMT, HS3ST3B1, HSD11B1, HSPA2, HSPA5, HSPB6, HTRA1, ID4, IER3, IGFBP3, IGFBP5, IGFBP6, IGFBP7, IL11RA, IL32, IMPDH2, INAFM1, INMT, IRF1, IRS1, ISCU, ISLR, ITGA1, ITGAV, ITGB1, ITGBL1, ITIH5, ITM2C, JADE1, KANK1, KANK2, KAZN, KCNE4, KCNJ8, KIAA0040, KRT18, KRT8, LAMA2, LAMB1, LAMP1, LAPTM4A, LARP6, LBH, LGALS1, LGALS3, LGALS3BP, LHFPL6, LHX2, LIMS1, LIN7A, LMCD1, LMNA, LMO4, LOXL1, LRAT, LRP1, LRPAP1, LRRC17, LRRFIP1, LRRFIP2, LSP1, LTBP1, LTBP3, LTBP4, LUM, MAP1B, MAP1LC3A, MAP3K8, MASP1, MBP, MED22, MEGF6, MEST, MFAP4, MFGE8, MICALL2, MLH3, MLLT11, MMP19, MMP2, MMP23B, MOK, MORF4L2, MPZL1, MRAS, MRPL32, MRPS6, MSC, MSRB3, MT1A, MT1E, MT1F, MT1M, MT1X, MT2A, MTHFD2, MXRA5, MXRA8, MYL9, MYLK, MYO1B, NAAA, NABP1, NAP1L1, NDN, NDRG2, NEXN, NFASC, NFIA, NGFR, NID2, NIT2, NNMT, NOP56, NOTCH2, NPR3, NR1H4, NT5C, NTF3, NTRK2, NUCKS1, NUPR1, OAT, OGN, OLFML1, OLFML3, OS9, P4HA2, PAG1, PALLD, PAMR1, PARD3, PAWR, PCDH9, PCOLCE, PDE1A, PDE3A, PDGFRA, PDGFRB, PDIA3, PDLIM3, PDLIM4, PEBP1, PEG3, PER2, PGF, PGM3, PHLDA1, PHPT1, PIM1, PLAC9, PLAGL1, PLAU, PLD3, PLEKHA5, PLEKHH2, PLIN3, PLOD1, PMP22, PNISR, PNRC1, PODN, POSTN, PPIB, PPIC, PPP1R12B, PPP1R14A, PRELP, PRKAR2B, PRKG1, PRNP, PROCR, PROS1, PSAP, PTEN, PTGDS, PTGER2, PTGIR, PTH1R, PTN, PTPRK, QPRT, QSOX1, RAB32, RAB34, RAMP1, RARRES2, RBMS3, RBP1, RBPMS, RCN3, RERG, RGCC, RGS16, RGS2, RGS4, RGS5, RHOBTB3, RIPOR3, RNASET2, RND3, RNF146, RNF150, RORA, RSPO3, RTN4, S100A6, S1PR2, S1PR3, SAMD11, SAMD4A, SBDS, SCARA5, SCPEP1, SDC2, SDC4, SELENBP1, SELENOM, SEMA5A, SEPTIN11, SEPTIN4, SEPTIN7, SERPINE1, SERPINE2, SERPINF1, SERPING1, SFRP1, SGCA, SGCD, SGCE, SIDT2, SKP1, SLC19A2, SLC35B2, SLC38A2, SLC39A7, SLIT3, SMIM3, SNAI2, SNCA, SNRPN, SOCS1, SOD3, SON, SORBS1, SPARC, SPART, SPATS2L, SPHK1, SPINT2, SPON1, SPON2, SPRED1, SPRY1, SPRY2, SPSB1, SPTSSA, SRPX, SRPX2, SSPN, SSTR2, ST6GAL2, STEAP2, STEAP4, STING1, SVEP1, SYNGR1, SYNPO2, SYT1, SYTL2, TAGLN, TANC1, TBXA2R, TCEAL1, TCEAL4, TCEAL7, TCF21, TEAD3, TENT5A, TGFB1I1, TGFBI, THBS1, THBS2, THY1, TLCD4, TMED10, TMED2, TMEM100, TMEM176A, TMEM176B, TMEM204, TMEM47, TMEM59, TMEM98, TNFRSF11B, TNFRSF12A, TNFRSF21, TNXB, TP53I13, TPM1, TPM2, TPPP3, TPST1, TRIP6, TSHZ2, TSLP, TSPAN4, TUSC3, TWIST2, TWSG1, TYMP, TYROBP, UAP1, UBE2E2, UGDH, UGP2, USP10, USP53, VASN, VCAN, VCL, VEGFC, VIM, VIPR1, VKORC1, VMP1, WFDC1, YWHAQ, ZBTB16, ZBTB38, ZFP36L2, ZNF703
